Paper: PMC13502958
Gene lists read by software from the paper's tables and supplementary files (Rummagene). Names were converted to human gene symbols, whatever the organism studied; row order is not kept.

Column: v1.xml-TABLE_1-Gene_symbol; v2.xml-TABLE_1-Gene_symbol
Genes (18): RAB30 PRSS23 NANP HDAC4 ZNF256 SLC30A9 COMTD1 ARNT DVL3 FAM219A MAP3K14 CHRNA1 NNAT FLYWCH2 MAP4 GADD45A TRIB1 FAM43A

Column: v1.xml-TABLE_2-Gene_symbol; v2.xml-TABLE_2-Gene_symbol
Genes (24): TRIM45 EIF3F FBXO31 TRIM28 TRIM68 CHRNA1 MSTN MYOG GADD45A TRIM63 FBXO32 TRIM41 FBXO30 AKT1 TRIM44 EIF3K EIF4A2 TRIM55 HDAC4 EIF4EBP2 TRIM9 EIF4EBP1 FBXO36 FBXO21

Column: v1.xml-TABLE_3-Gene_symbol; v2.xml-TABLE_3-Gene_symbol
Genes (18): BAG1 CHMP5 PSAP GOLPH3 ENOX1 SESN3 PNPLA7 KIF9 MLEC PDE11A MRPL41 CELF2 NME9 CHRNA1 ARNT RAB11FIP3 SLC43A2 FAM222A
